Paper: PMC7297870
Source: Rummagene, which extracts columns of genes from supplementary tables. Genes are given as human symbols even where the study used another organism, and not in the table's order.

Column: 11064_2020_Article_3019.nxml--Gene
Caption: The 30 most enriched EV transcripts were plotted against their abundance in neurons (Table **1**)  Top 30 most enriched genes in EVs and rank expression in neuronsCCDC9KCNE3RASSF3ABCA4SLC14A2TNFSF4SVEP1CTXN1SNAI2CYLC2SEC14L3SLC6A2MX2ANP32BKNG1TNNPRPHITIH5PLEKHA4CLDN11KIF1CCHIT1CPNE9C6orf141PAQR7SCLYTRDNFBF1GALNT6CENPP
Genes (30): ABCA4, ANP32B, C6orf141, CCDC9, CENPP, CHIT1, CLDN11, CPNE9, CTXN1, CYLC2, FBF1, GALNT6, ITIH5, KCNE3, KIF1C, KNG1, MX2, PAQR7, PLEKHA4, PRPH, RASSF3, SCLY, SEC14L3, SLC14A2, SLC6A2, SNAI2, SVEP1, TNFSF4, TNN, TRDN
